Gene lists read by software from the paper's tables and supplementary files (Rummagene). Names were converted to human gene symbols, whatever the organism studied; row order is not kept.

Genes (16): FN1 PLA2G2A TGFBR2 H3-5 ID2 SOX9 CHAD NTRK2 ITGA6 COL2A1 SFRP4 COMP KLF4 MMP3 FZD8 SPP1
Column: v1.xml-TABLE_3-Probe_name

Paper: PMC8484374
